Paper: PMC9194966
Gene lists read by software from the paper's tables and supplementary files (Rummagene). Names were converted to human gene symbols, whatever the organism studied; row order is not kept.

Column: LIO2-7-870-s001.docx-0-ADCY1
Caption: of all 415 genes known to be associated with hearing loss was performed(Supplemental Table **S1**)  Table S1 The 415 target genes in next‐generation sequencing. Table S2. The other variants (apart from MPZL2) identified in the two probands  Click here for additional data file
Genes (47): ANKH, ATP6V1B2, BRAF, CD164, CIDEA, CLRN1, COL4A4, COX6B1, DIAPH1, DNMT1, EFTUD2, ERCC6, FGF10, FKBP14, FXN, GIPC3, GMPPB, GSDME, HOMER2, HSPA1A, IL13, KCNQ1, LMNA, MANBA, MYH9, NDP, NSD1, OTOGL, PCDH9, PEX11B, PEX3, PLEKHM1, POLG2, PROK2, RAB40AL, ROR1, SEC23A, SIX5, SLC33A1, SMARCA4, SOX10, SUCLA2, TFAP2A, TMIE, TPRN, TWNK, USH1G

Column: LIO2-7-870-s001.docx-1-Gene
Genes (15): ALX4, ATP1A3, CD164, CDH23, ERCC6, FREM1, MYO15A, P3H1, PLOD3, RIPOR2, SIX5, SUCLG1, TSPEAR, USH2A, WHRN
